Gene lists read by software from the paper's tables and supplementary files (Rummagene). Names were converted to human gene symbols, whatever the organism studied; row order is not kept.

Genes (13): MMP2, WIF1, FOS, VCAM1, MET, SP1, CLDN1, MUC4, CLDN7, WNT2, FGFR1, SOCS1, SMURF2
Column: 1749-8090-8-95.nxml--Gene
Caption: the expression levels of genes found on microarray analysis, real-time RT-PCR was performed on 1**3**  The primers of 13 genesCLDN7SMURF2CLDN1C-FOSMETVCAM1WIF1FGFR1WNT2MMP2SOCS1MUC4SP1

Paper: PMC3639873
